Paper: PMC4537530
Gene lists read by software from the paper's tables and supplementary files (Rummagene). Names were converted to human gene symbols, whatever the organism studied; row order is not kept.

Column: 12940_2015_Article_52.nxml--Reported_gene
Caption: A previous study showed that complex trait-associated variants were enriched in specific histone marks [**2**]  Overlap of complex trait-associated genetic variants and the identified PM2.5-asociated H3K27ac lociDOK3RGS14RARRES2-PLEC1OPLAHRXRAABCA7intronRBM38Intergenic
Genes (8): ABCA7 DOK3 OPLAH PLEC RARRES2 RBM38 RGS14 RXRA
